Paper: PMC6791127
Source: Rummagene, which extracts columns of genes from supplementary tables. Genes are given as human symbols even where the study used another organism, and not in the table's order.

Column: NIHMS1534157-supplement-Table_S7.xlsx-Table_S7-Unnamed_12
Caption: and of DLPFC edQTL and GWAS signatures at four loci comprising seven unique edQTL (**Table S7**)
Genes (5): ARL6IP4, DGKI, ENSA, NGEF, PCCB

Column: NIHMS1534157-supplement-Table_S5.xlsx-Table_S5-Unnamed_1
Caption: editing events for a particular gene in order to systematically correct for gene length (**Table S5**)
Genes (33): ALDH6A1, ATP1A2, ATRNL1, CAND1, CBX5, CLPX, DNM1L, FZD3, GRIK2, HOOK3, HYCC2, KCNIP4, KIAA1143, LONP2, LRRTM4, MFN1, MRPL19, MRPS16, MRPS30, NDUFS1, OPTN, PCDH9, RBM8A, RPS20, SNRPN, SPCS3, SSR3, TAF1D, TCP11L1, TMT1A, VPS41, ZNF706, ZYG11B

Column: NIHMS1534157-supplement-Table_S4.xlsx-Tabe_S4a-Unnamed_1
Caption: significantly coincided with binding sites specific for RBP serine/arginine (SR)-rich splicing factor 5 (SRSF5) (**Table S4**)
Genes (40): CELF1, CELF4, CELF5, DAZAP1, G3BP2, HNRNPA1, HNRNPA2B1, HNRNPF, HNRNPH2, HNRNPL, HNRNPU, LIN28A, MBNL1, MSI1, NOVA1, PABPC4, PABPN1, PCBP2, PPRC1, PTBP1, QKI, RBFOX1, RBM24, RBM28, RBM38, RBM42, RBM6, RBM8A, RBMS3, SNRPA, SRSF1, SRSF2, SRSF3, SRSF5, SRSF7, SRSF9, TARDBP, TRA2B, YBX1, YBX2

Column: NIHMS1534157-supplement-Table_S4.xlsx-Table_S4b-Unnamed_1
Caption: significantly coincided with binding sites specific for RBP serine/arginine (SR)-rich splicing factor 5 (SRSF5) (**Table S4**)
Genes (44): CELF1, CPEB2, CPEB4, DAZAP1, ESRP2, G3BP2, HNRNPA1, HNRNPA2B1, HNRNPC, HNRNPCL1, HNRNPF, HNRNPH1, HNRNPH2, HNRNPL, HNRNPLL, HNRNPU, MATR3, MBNL1, MSI1, PTBP1, PUM2, RALY, RBFOX1, RBM41, RBM42, RBM5, RBM6, RBMS1, RBMS3, SFPQ, SNRNP70, SNRPA, SRSF1, SRSF2, SRSF3, SRSF5, SRSF7, SRSF9, TARDBP, TIA1, TRA2A, TRA2B, TUT1, U2AF2

Column: NIHMS1534157-supplement-Table_S4.xlsx-Table_S4c-Unnamed_1
Caption: significantly coincided with binding sites specific for RBP serine/arginine (SR)-rich splicing factor 5 (SRSF5) (**Table S4**)
Genes (81): A1CF, ANKHD1, CELF1, CELF4, CELF5, CELF6, CNOT4, CPEB2, CPEB4, DAZAP1, ENOX1, ESRP2, FUS, G3BP2, HNRNPA1, HNRNPA1L2, HNRNPA2B1, HNRNPC, HNRNPCL1, HNRNPF, HNRNPH1, HNRNPK, HNRNPL, HNRNPLL, HNRNPM, HNRNPU, IGF2BP2, IGF2BP3, KHDRBS1, KHDRBS2, KHDRBS3, MATR3, MBNL1, MSI1, NOVA1, PABPC1, PABPC3, PABPC4, PABPC5, PABPN1, PCBP1, PCBP2, PCBP3, PPRC1, PTBP1, PUM2, QKI, RALY, RBFOX1, RBM24, RBM28, RBM38, RBM42, RBM45, RBM46, RBM5, RBM6, RBM8A, RBMS1, RBMS3, SAMD4A, SART3, SNRNP70, SNRPA, SRSF1, SRSF10, SRSF2, SRSF3, SRSF5, SRSF7, TARDBP, TIA1, TRA2B, TUT1, U2AF2, YBX1, YBX2, ZC3H10, ZC3H14, ZCRB1, ZNF638

Column: NIHMS1534157-supplement-Table_S1.xlsx-Table_S1a-Unnamed_1
Caption: sites in the DLPFC significantly associated with SCZ (Adj. P < 0.05) (Figure 3A; **Table S1A**)
Genes (523): ABHD2, ABI2, ACBD7, ACER3, ACOX1, ACSL6, ADAM23, ADD2, ADGRB3, AHI1, AKAP5, AKIP1, ALDH6A1, ALDH7A1, ANAPC16, ANKDD1A, ANKRD10, ANKRD36, ANKRD36B, ANKRD36C, ANKS1B, APAF1, APOOL, APPL1, ARF3, ARHGAP26, ARL10, ARL16, ARL6IP4, ARPIN-AP3S2, ATG12, ATG14, ATM, ATP1A2, ATP6V1A, ATRNL1, ATXN3, AZIN1, BCAS4, BCAT1, BLCAP, BPNT1, BRI3BP, BSN, C11orf58, C15orf61, C19orf12, C2orf15, C2orf72, CABP1, CACNG8, CADM2, CADPS, CAMKK1, CAND1, CBFA2T2, CBX5, CCDC30, CCDC88A, CCNI, CCPG1, CD46, CD74, CD99L2, CDC27, CDS2, CEBPZOS, CELF2, CENATAC, CEP97, CHD3, CHKA, CHP1, CHURC1, CLASP2, CLCC1, CLPX, CNP, CNTNAP2, COA8, COG3, COPA, COPS2, COQ7, COX15, COX18, CPSF6, CRCP, CRK, CRTC1, CTSB, CWF19L1, CYCS, CYFIP2, DCAF16, DCAF8, DCTN5, DDOST, DDX19A, DDX6, DEGS1, DENR, DESI1, DFFA, DIO2, DMTF1, DNAJC24, DNAL1, DNM1, DNM1L, DPY19L4, DSEL, DZIP1, EEF1AKMT2, EEF2K, EFR3B, EID2B, EIF2AK2, EIF2S1, EIF2S3, EIF3I, EIF3M, EIF4E, ELFN2, ELMOD1, ELP2, EMC1, ENAH, ENSA, ERO1A, EXOSC2, EXOSC6, EZH1, FAABTP, FADS1, FAHD1, FAM120AOS, FAM168A, FAM20B, FARP1, FBXL18, FBXL20, FCF1, FGF14, FKBP3, FLCN, FLNA, FLRT2, FOXK1, FTO, FZD3, GAS7, GATC, GATD1, GDPD1, GINM1, GIPC2, GLG1, GM2A, GNAL, GNB4, GNB5, GNE, GNPNAT1, GOLGA3, GPALPP1, GPI, GPM6B, GPSM2, GRB2, GRIA2, GRIA3, GRIA4, GRIK2, GRK3, GSK3B, GSR, GSTM5, GTF2F1, GTF2H3, GTPBP10, GUF1, H2AC20, H2AZ2, HAPSTR1, HAUS2, HEATR3, HIGD1A, HNRNPLL, HOMER2, HOOK3, HP1BP3, HPCAL4, HSDL2, HYCC2, ICMT, IDH2, IFNAR1, IGFBP7, ILDR2, INIP, IRAK1, IRGQ, IVD, KBTBD6, KCNIP3, KCNIP4, KIAA0930, KIAA1143, KIF1B, KIF3A, KIF3B, KIF5A, KLC1, KLHL11, KLHL23, KPNA4, KRIT1, LAMP2, LAMTOR3, LANCL1, LNPK, LONP2, LONRF2, LPXN, LRRC57, LRRTM4, LSM11, LUC7L2, LYRM2, LYRM7, LZIC, MAGT1, MAP4, MAP4K5, MARK3, MAVS, MCM4, MCRIP1, MCUR1, MDM2, MDM4, MED21, MED28, MED29, MEGF8, METTL2B, MFN1, MGAT4A, MGLL, MIGA1, MLEC, MPC2, MPHOSPH8, MRI1, MRPL19, MRPL30, MRPL57, MRPS10, MRPS16, MRPS17, MRPS21, MRPS30, MRTO4, MSANTD4, MTDH, MTPAP, MXRA7, MYO6, N4BP2L2, NABP2, NALF1, NCSTN, NDRG3, NDUFC2, NDUFS1, NDUFV3, NFAT5, NGEF, NICN1, NKIRAS1, NMT2, NOCT, NOL9, NOTCH2, NOVA1, NPIPB3, NPIPB4, NPIPB5, NPTX1, NPTXR, NRG3, NRIP3, NRXN1, NXPE3, ODR4, OGA, OPTN, ORAI2, ORC2, OSGEP, PAICS, PANK3, PCDH9, PCF11, PCYT1A, PDCD7, PDE4DIP, PDZD4, PEX13, PEX26, PGAM5, PGK1, PGM2L1, PHAX, PHC3, PIGX, PJA2, PLA2G12A, PLEKHA2, PLEKHH1, PMM1, PMS2, PNMA2, PNMA8A, POGZ, POLR1E, POLR2J3, POMK, PPFIA4, PPFIBP1, PPIA, PPM1B, PPM1K, PPM1L, PPP1R12B, PREPL, PRKAR2A, PRKCI, PRRC2B, PRXL2A, PSD2, PSMB2, PSMD12, PTPA, PTPRD, PTPRT, PUM2, PURB, PVR, R3HDM1, RAB11FIP4, RAB2B, RAD1, RALYL, RAP1GAP2, RAPH1, RASA1, RBBP4, RBM3, RBM39, RBM48, RBM8A, RBSN, REPS2, RHOA, RIMS3, RNF103-CHMP3, RNF115, RNF216, RNFT2, ROBO2, RPL14, RPL27A, RPL37, RPL37A, RPL7L1, RPP14, RPP30, RPS20, RRAGD, RSL1D1, RTN4, SAMD8, SAMHD1, SCAI, SCAMP5, SCD, SCN3B, SDC3, SDHAF4, SEC16A, SELENOT, SENP6, SERF1A, SERF2, SERINC1, SFXN1, SFXN5, SGTB, SHC3, SIK2, SLC12A6, SLC17A5, SLC1A2, SLC1A3, SLC25A32, SLC25A51, SLC30A4, SLC35E1, SLC35E2B, SLC38A6, SLC7A14, SLC9A7, SMIM11, SNAPC3, SNRPD3, SNRPN, SNTB2, SNURF, SOD2, SON, SPAG9, SPCS3, SPECC1, SPRYD7, SRP9, SSBP2, SSR1, SSR3, SSTR2, STEEP1, STK4, STRBP, STUM, STX10, STX16, SUMF2, SURF4, SVOP, SYAP1, SYNJ2BP, SYT11, TADA2A, TAF13, TAF1D, TANGO2, TAPBP, TATDN3, TCP11L1, TCTA, TGOLN2, TIMM29, TIPE1, TMED4, TMEM130, TMEM165, TMEM170A, TMEM192, TMEM268, TMEM50B, TMEM63B, TMOD2, TMPO, TMT1A, TNKS, TNRC6A, TOMM20, TOP6BL, TOR1AIP2, TRIM69, TRIM9, TRO, TRUB2, TSPAN31, TTL, TTLL7, TXNDC15, UBC, UBE2D3, UBXN7, UCHL1, UGGT1, ULK1, UNC80, UPK3BL1, URB1, VEZF1, VHL, VPS41, VPS53, WDR12, WDR33, WSB1, XIAP, XPOT, XTBD1, YIPF4, ZC3H7B, ZDHHC20, ZFP14, ZFP30, ZNF121, ZNF264, ZNF329, ZNF358, ZNF397, ZNF417, ZNF544, ZNF582, ZNF587, ZNF623, ZNF638, ZNF639, ZNF655, ZNF706, ZNF708, ZNF710, ZNF780B, ZNF791, ZNF91, ZNHIT6, ZYG11B

Column: NIHMS1534157-supplement-Table_S1.xlsx-Table_S1b-Unnamed_1
Caption: sites in the DLPFC significantly associated with SCZ (Adj. P < 0.05) (Figure 3A; **Table S1A**)
Genes (471): ABHD2, ABI2, ACBD7, ACER3, ACOX1, ACSL6, ADAM23, ADGRB3, AHI1, ALDH6A1, ALDH7A1, ANAPC16, ANAPC5, ANKRD10, ANKRD36, ANKRD36C, ANKS1B, APAF1, APOOL, APPL1, ARF3, ARHGAP26, ARL10, ARL16, ARL6IP4, ATG12, ATG14, ATP1A2, ATRNL1, ATXN3, AZIN1, BCAS4, BCAT1, BCKDHB, BKGD, BLCAP, BPNT1, BRI3BP, BSN, C15orf61, C19orf12, C2orf15, C2orf72, CABP1, CACNG8, CADM2, CADPS, CAMKK1, CAND1, CBX5, CCDC30, CCNI, CCPG1, CD99L2, CDC27, CDS2, CEBPZOS, CELF2, CEP97, CHKA, CHL1, CHP1, CHURC1, CLASP2, CLCC1, CLPX, CNP, CNTNAP2, COG3, COPA, COPS2, COQ7, COX15, COX18, CPSF6, CRCP, CRK, CRTC1, CTSB, CWF19L1, CYCS, CYFIP2, DCAF16, DCAF8, DCTN5, DDOST, DDX19A, DDX6, DEGS1, DENR, DESI1, DFFA, DIO2, DMTF1, DNAJC24, DNAL1, DNM1L, DPY19L4, DUSP19, DZIP1, EEF1AKMT2, EEF2K, EFR3B, EID2B, EIF2AK2, EIF2S1, EIF2S3, EIF3M, EIF4E, EIF4E3, ELP2, EMC1, ENAH, ENSA, ERO1A, EVI5, EXOSC6, FAABTP, FADS1, FAM168A, FAM20B, FARP1, FBXL4, FGF14, FKBP3, FLCN, FLRT2, FTO, FZD3, GABRD, GAS7, GATC, GATD1, GDPD1, GINM1, GIPC1, GIPC2, GLDN, GLG1, GM2A, GNAL, GNB4, GNB5, GNPNAT1, GOLGA3, GPM6B, GPSM2, GRB2, GRIA2, GRIA3, GRIA4, GRIK2, GRK3, GSK3B, GSR, GSTM5, GTPBP10, GUCY1A1, H2AZ2, HAPSTR1, HAUS2, HIGD1A, HOOK3, HP1BP3, HPCAL4, HSDL2, HYCC2, ICMT, IFNAR1, IGFBP7, ILDR2, INIP, IRAK1, IRGQ, KBTBD6, KCNIP3, KCNIP4, KCNQ5, KHDRBS3, KIAA0930, KIAA1143, KIF1B, KIF3A, KIF3B, KIF5A, KLHL11, KLHL23, KMT2E, KRIT1, LAMP2, LAMTOR3, LANCL1, LLPH, LNPK, LONP2, LPXN, LRRC57, LRRTM4, LSM11, LY75-CD302, LYRM2, LYRM7, LZIC, MAGT1, MCM4, MCRIP1, MCUR1, MDM2, MDM4, MED21, MED28, MEGF8, METTL2B, MFN1, MGAT4A, MGLL, MIGA1, MLEC, MON2, MPC2, MPHOSPH8, MRPL19, MRPL30, MRPL57, MRPS10, MRPS16, MRPS21, MRPS30, MRTO4, MSANTD3-TMEFF1, MTDH, MTPAP, MYO6, N4BP2L2, NABP2, NALF1, NAP1L1, NCSTN, NDRG3, NDUFC2, NDUFS1, NEGR1, NFAT5, NGEF, NGRN, NICN1, NKIRAS1, NLK, NMT2, NOCT, NOTCH2, NOVA1, NPIPB3, NPIPB4, NPTX1, NPTXR, NRCAM, NRG3, NRIP3, NRXN1, NXPE3, ODR4, OGA, OPTN, PAICS, PANK3, PCDH9, PCYT1A, PDCD7, PDE4DIP, PDZD4, PEX26, PGAM5, PGK1, PHAX, PHC3, PIGX, PJA2, PLA2G12A, PLEKHA2, PMM1, PNMA2, PNMA8A, POLR1E, POLR2J3, POMK, PPFIA4, PPIA, PPM1B, PPM1K, PPM1L, PPP1R12B, PREPL, PRKCI, PRXL2A, PSD2, PSMB2, PSMD12, PTPRT, PUM2, PURB, PVR, R3HDM1, RAB11FIP4, RAD1, RALYL, RAP1GAP2, RAPH1, RASA1, RBBP4, RBM3, RBM39, RBM8A, RBSN, REPS2, RHOA, RIC8B, RIMS3, RNF103-CHMP3, RNF115, ROBO2, RPL13, RPL14, RPL27A, RPL37, RPL37A, RPL7L1, RPP14, RPP30, RPS20, RRAGD, RSL1D1, RTN4, SAMD8, SAMHD1, SCAI, SCD, SCN3B, SDC3, SDE2, SDHAF4, SEC16A, SEC22C, SELENOT, SENP6, SERF1A, SERF2, SERINC1, SFXN1, SFXN5, SGPP1, SGTB, SHC3, SLC1A2, SLC25A27, SLC25A32, SLC2A11, SLC30A4, SLC35E1, SLC35E2B, SLC38A6, SLC6A17, SLC7A14, SLC9A7, SMAD9, SMIM11, SNAP23, SNAPC3, SNRPD3, SNRPN, SNURF, SNX22, SOD2, SON, SPAG9, SPARCL1, SPCS3, SPECC1, SPRYD7, SRFBP1, SRP9, SSR1, SSR3, STEEP1, STK4, STX10, STX12, SUMF2, SURF4, SYAP1, SYNJ2BP, SYT11, TADA2A, TAF1D, TANGO2, TAPBP, TATDN3, TCP11L1, TCTA, TENT2, TGOLN2, TIMM29, TIPE1, TMED4, TMEM130, TMEM165, TMEM170A, TMEM192, TMEM223, TMEM268, TMEM38A, TMEM50B, TMOD2, TMPO, TMT1A, TNKS, TNRC6A, TOMM20, TOP6BL, TRIM69, TRIM9, TRO, TRUB2, TSPAN31, TTL, TTLL7, TXNDC15, UBC, UBE2D3, UBXN2A, UBXN7, UCHL1, UGGT1, UNC80, UPK3BL1, URB1, VEZF1, VHL, VPS41, WDR33, WSB1, WSB2, XIAP, XPOT, XTBD1, YIPF4, ZC3H7B, ZDHHC20, ZFP14, ZNF121, ZNF148, ZNF397, ZNF417, ZNF460, ZNF529, ZNF544, ZNF582, ZNF587, ZNF623, ZNF626, ZNF638, ZNF639, ZNF655, ZNF706, ZNF708, ZNF710, ZNF776, ZNF791, ZNF91, ZNHIT6, ZYG11B

Column: NIHMS1534157-supplement-Table_S1.xlsx-Table_S1c-Unnamed_1
Caption: sites in the DLPFC significantly associated with SCZ (Adj. P < 0.05) (Figure 3A; **Table S1A**)
Genes (790): AASS, ABHD11, ABHD2, ABI2, ABL2, ABR, ACBD7, ACER3, ACOT13, ACOX1, ACSL6, ADAM23, ADARB1, ADAT1, ADCYAP1, ADGRB3, AHI1, AHR, AKAP5, ALDH6A1, ALDH7A1, ALKBH4, ANAPC16, ANKDD1A, ANKRD10, ANKRD36, ANKRD36B, ANKRD52, ANKS1B, AP5S1, APAF1, APOOL, APPL1, ARF3, ARHGAP26, ARL10, ARL16, ARL6IP4, ARMC10, ARPIN-AP3S2, ARSB, ASIC1, ATG12, ATG14, ATP1A2, ATP5PB, ATRNL1, ATXN3, AZIN1, BAZ2B, BCAS4, BCAT1, BCKDHB, BFAR, BICDL1, BKGD, BLCAP, BLOC1S5, BMAL2, BORCS7, BPNT1, BRI3BP, BSN, C15orf40, C15orf61, C19orf12, C1GALT1, C1QL1, C2orf15, C2orf69, C2orf72, CABLES1, CABP1, CACNA1D, CACNG8, CADM2, CADPS, CAMKK1, CAND1, CARHSP1, CASKIN1, CBFA2T2, CBX5, CCDC30, CCNI, CCNYL1, CCPG1, CD74, CD99L2, CDC27, CDH22, CDK13, CDKL5, CDS2, CEBPZOS, CELF2, CEP41, CEP97, CFAP97, CHD3, CHKA, CHL1, CHP1, CHURC1, CLASP2, CLCC1, CLN8, CLPX, CMBL, CNBP, CNTNAP2, CNTNAP4, COG3, COPA, COPS2, COQ7, COX11, COX15, COX18, COX20, COX7B, CPLANE2, CPSF6, CPT1A, CRCP, CRK, CRTC1, CSMD1, CSNK1G3, CTNNA1, CTSB, CWF19L1, CYB5B, CYCS, CYFIP2, DAB2IP, DACT3, DBT, DCAF11, DCAF16, DCAF8, DCC, DCTN5, DDOST, DDX19A, DDX6, DEGS1, DENND1A, DENND6A, DENR, DESI1, DFFA, DHFR, DHFR2, DHTKD1, DIO2, DIS3L, DMAC2L, DMTF1, DNAJC24, DNAL1, DNM1L, DOCK4, DOP1B, DPY19L4, DSEL, DUSP19, DZIP1, DZIP3, EEF1AKMT2, EEF2K, EFR3B, EGR3, EID2B, EIF2AK2, EIF2S1, EIF2S3, EIF3I, EIF3M, EIF4E, EIF4E3, EIF4EBP2, ELAPOR1, ELF2, ELFN2, ELMOD1, ELP2, EMC1, ENAH, ENSA, ENTPD4, EPG5, ERAP1, ERO1A, EVI5, EXOC5, EXOG, EXOSC2, EXOSC6, EZH1, FAABTP, FADS1, FAHD1, FAM120AOS, FAM120C, FAM168A, FAM168B, FAM177A1, FAM20B, FAM216A, FARP1, FASTKD2, FBXL18, FBXL20, FBXL4, FBXO9, FGF14, FITM2, FLCN, FLNA, FLNB, FLRT2, FNBP1, FOXK1, FOXRED2, FRRS1L, FTO, FZD3, GABRA3, GABRD, GAS7, GATC, GATD1, GCA, GDPD1, GGCX, GINM1, GIPC1, GIPC2, GLDN, GLG1, GLTP, GM2A, GNAL, GNB4, GNB5, GNE, GNL3L, GNPNAT1, GOLGA3, GPALPP1, GPI, GPM6B, GPR26, GPSM2, GRB2, GRIA2, GRIA3, GRIA4, GRIK1, GRIK2, GRK3, GRSF1, GSK3B, GSR, GSTM5, GTF2F1, GTF2H5, GTPBP10, GUCY1A1, GUF1, H2AZ2, HAPSTR1, HAUS2, HIGD1A, HNRNPA1L2, HOMER2, HOOK3, HP1BP3, HPCAL4, HSDL2, HUS1, HYCC2, ICMT, IDH2, IFNAR1, IFT22, IGFBP7, IL1RAPL1, ILDR2, INIP, INPP5B, IRAK1, IRGQ, ISG20L2, IVD, KALRN, KAT8, KBTBD6, KCNA1, KCNIP3, KCNIP4, KCNMA1, KIAA0930, KIAA1143, KIF1B, KIF3A, KIF3B, KIF5A, KLHL11, KLHL23, KLHL27, KMT2E, KRIT1, LAMP2, LAMTOR3, LANCL1, LARS1, LHFPL4, LIAS, LLPH, LMAN1, LNPK, LONP2, LONRF2, LPP, LPXN, LRBA, LRIG2, LRRC57, LRRTM4, LSAMP, LSM11, LUC7L2, LURAP1, LUZP2, LY75-CD302, LYNX1, LYRM2, LYRM7, LZIC, MAGT1, MAN1A1, MANBAL, MAP6, MAPK10, MAST4, MATR3, MAVS, MCM4, MCRIP1, MCUR1, MDM2, MDM4, MED21, MED28, MED29, MED6, MEGF8, METTL2A, METTL2B, METTL6, METTL8, MFN1, MFSD6, MGAT4A, MGLL, MICOS10, MIER1, MIGA1, MIGA2, MLEC, MMACHC, MON2, MPHOSPH8, MPV17L, MRM2, MRO, MRPL19, MRPL30, MRPL57, MRPS10, MRPS16, MRPS18C, MRPS21, MRPS22, MRPS30, MRTO4, MSANTD3-TMEFF1, MSANTD4, MSH3, MSL1, MTCL2, MTDH, MTPAP, MXRA7, MYADM, MYO6, N4BP2L2, NAA50, NABP2, NBPF10, NCAM2, NCBP1, NCSTN, NDRG2, NDRG3, NDUFA10, NDUFB5, NDUFC2, NDUFS1, NDUFV3, NECTIN1, NEGR1, NEIL2, NFAT5, NFATC2IP, NGEF, NGRN, NICN1, NKAIN2, NKIRAS1, NLK, NMT2, NOCT, NOL9, NOTCH2, NOVA1, NPIPB4, NPIPB5, NPTX1, NPTXR, NRCAM, NRG3, NRIP3, NRXN1, NRXN3, NSL1, NSRP1, NSUN3, NT5DC1, NUP155, NUP42, NUP43, NUP58, NXPE3, ODF2L, ODR4, OPA3, OPTN, ORAI2, ORC2, OTUD7B, PAICS, PANK3, PCDH9, PCF11, PCYT1A, PDCD7, PDE4DIP, PDP2, PDZD4, PEX13, PEX26, PGAM5, PGK1, PGPEP1, PHAX, PHC3, PHF14, PIGX, PJA2, PLA2G12A, PLCH2, PLEKHA2, PLEKHH1, PMM1, PNMA2, PNMA8A, PNPO, POLR1A, POLR1E, POMK, PPFIA4, PPFIBP1, PPIA, PPIP5K1, PPM1B, PPM1K, PPM1L, PPP1R12B, PPP1R3E, PPP2R2B, PREPL, PRH1, PRKAR2A, PRKCI, PRKCSH, PRPF4, PRRC2B, PRXL2A, PSD2, PSMB2, PSMD12, PTPRD, PTPRT, PTPRZ1, PUM2, PURB, PVR, PXMP4, QKI, R3HDM1, RAB11FIP4, RAB2B, RABIF, RAD1, RALYL, RAP1GAP2, RAPH1, RASA1, RBBP4, RBBP9, RBM12B, RBM3, RBM48, RBM8A, RBSN, REPS2, RFC2, RFFL, RHOA, RIC8B, RIMS3, RIPOR2, RMDN1, RMND1, RND2, RNF103-CHMP3, RNF115, RNF141, RNF216, RNFT2, ROBO2, RPL13, RPL14, RPL27A, RPL37, RPL37A, RPL7L1, RPP14, RPP30, RPS20, RPS23, RRAGD, RSL1D1, RSPH3, RTN4, RWDD1, SAMD8, SAMHD1, SCAI, SCAMP5, SCD, SCMH1, SCN3B, SDC3, SDE2, SDHAF4, SEC14L5, SEC16A, SEC22C, SELENOT, SERBP1, SERF1A, SERF2, SERINC1, SERINC5, SFXN1, SFXN5, SGPP1, SGTB, SH3BP2, SHC3, SLC12A6, SLC20A2, SLC25A23, SLC25A32, SLC25A51, SLC2A11, SLC30A4, SLC31A1, SLC35A3, SLC35D4, SLC35E1, SLC35E2B, SLC35E3, SLC6A17, SLC7A14, SLC9A7, SMAD9, SMC1A, SMIM11, SMIM14, SMIM7, SMU1, SNAP29, SNAPC3, SNRPD3, SNRPN, SNTB2, SNURF, SNX1, SNX22, SOBP, SOD2, SON, SORBS1, SPAG9, SPARCL1, SPCS3, SPECC1, SPRYD7, SRFBP1, SRP9, SSBP2, SSH1, SSR1, SSR3, SSTR2, ST3GAL2, ST6GALNAC5, STAU2, STEEP1, STK35, STK4, STRBP, STRIP2, STUM, STX12, STX16, STX6, SULT1A1, SURF4, SVOP, SWAP70, SYAP1, SYNJ2BP, SYT11, TADA2B, TAF1D, TANGO2, TAPBP, TATDN3, TCAIM, TCP11L1, TCTA, TEAD1, TENT2, TGOLN2, THEM4, THOC5, TIA1, TIMM29, TIPE1, TIPE3, TMED4, TMEM130, TMEM164, TMEM165, TMEM170A, TMEM192, TMEM223, TMEM237, TMEM268, TMEM38A, TMEM50B, TMEM63B, TMF1, TMPO, TMT1A, TNKS, TOMM20, TOP6BL, TOX4, TP53I11, TPMT, TRIM65, TRIM69, TRIM9, TRMT9B, TRO, TRUB2, TSLIG1, TSNAX, TSPAN14, TSPAN31, TTL, TTLL11, TTLL7, TUBGCP5, TXNDC15, UBE2B, UBXN2A, UBXN7, UGGT1, UGGT2, UGP2, ULK1, UNC13A, UNC80, UPK3BL1, UQCRHL, URB1, UTP23, VEZF1, VHL, VPS41, VPS53, WIPF2, WNK1, WSB1, WSB2, XIAP, XPNPEP3, XPO1, XPOT, XTBD1, YARS2, YIPF4, YME1L1, YY1, ZBTB24, ZC3H7B, ZDHHC20, ZFP14, ZFP30, ZFP90, ZIM2, ZNF121, ZNF141, ZNF160, ZNF207, ZNF25, ZNF264, ZNF275, ZNF277, ZNF292, ZNF329, ZNF358, ZNF394, ZNF397, ZNF417, ZNF43, ZNF460, ZNF496, ZNF529, ZNF544, ZNF557, ZNF562, ZNF566, ZNF568, ZNF582, ZNF587, ZNF611, ZNF621, ZNF623, ZNF626, ZNF638, ZNF639, ZNF641, ZNF652, ZNF655, ZNF669, ZNF680, ZNF706, ZNF708, ZNF710, ZNF714, ZNF771, ZNF776, ZNF780B, ZNF791, ZNF808, ZNF827, ZNF891, ZNF91, ZNHIT6, ZXDC, ZYG11B

Column: NIHMS1534157-supplement-Table_S1.xlsx-Table_S1d-Unnamed_1
Caption: sites in the DLPFC significantly associated with SCZ (Adj. P < 0.05) (Figure 3A; **Table S1A**)
Genes (182): ABHD2, ACBD7, ACOX1, ACSL6, ANKRD52, APAF1, APOOL, ARPIN-AP3S2, ATG12, ATG14, BICDL1, C19orf12, C2orf15, C2orf72, CACNG8, CAMKK1, CBX5, CCNI, CCNYL1, CDH22, CDS2, COPA, COPS2, CPT1A, CRCP, CRTC1, CTSB, CWF19L1, CYCS, DCAF16, DCAF8, DCC, DCTN5, DHFR, DMAC2L, DNAJC24, DNAL1, DPY19L4, EEF2K, EFR3B, EIF2S3, ELFN2, EMC1, FAM20B, FBXL18, FBXO9, FOXRED2, GABRA3, GATC, GATD1, GCA, GDPD1, GIPC1, GNB4, GNE, GNPNAT1, GOLGA3, GPR26, GRIA2, GRIA3, GRIA4, GRIK1, GRIK2, GRK3, GRSF1, GSK3B, GSR, GTF2F1, GTF2H5, GTPBP10, GUCY1A1, HOOK3, HPCAL4, HYCC2, INPP5B, IVD, KCNA1, KIAA0930, KIAA1143, KIF3A, LAMTOR3, LNPK, LRRC57, LYRM2, LYRM7, MAP6, MAVS, MCM4, MCRIP1, MDM2, MGAT4A, MICOS10, MIGA2, MPHOSPH8, MRPL30, MRTO4, MTDH, NABP2, NCSTN, NDUFA10, NECTIN1, NICN1, NMT2, NOVA1, NUP43, NXPE3, PAICS, PCF11, PDCD7, PDP2, PEX26, PGAM5, PHAX, PLCH2, PLEKHA2, PPIA, PPM1K, PPP1R12B, PSMB2, PTPRT, RAB11FIP4, RAB2B, RAD1, RBBP9, RBSN, RIC8B, RIMS3, RNF216, RPL13, RPS20, RSL1D1, SCAI, SCD, SDE2, SEC16A, SEC22C, SERBP1, SFXN5, SGTB, SLC12A6, SLC30A4, SLC35D4, SLC35E2B, SLC7A14, SNX1, SPAG9, SPRYD7, SRP9, SSH1, SSR3, STEEP1, STK35, STK4, SURF4, SYNJ2BP, TGOLN2, TIMM29, TMEM237, TMEM63B, TMPO, TMT1A, TNKS, TPMT, TRMT9B, TRO, TXNDC15, UGGT1, ULK1, VEZF1, VHL, VPS41, VPS53, XIAP, ZBTB24, ZFP30, ZNF417, ZNF566, ZNF587, ZNF655, ZNF708, ZNF776, ZYG11B

Column: NIHMS1534157-supplement-Table_S1.xlsx-Table_S1e-Unnamed_1
Caption: sites in the DLPFC significantly associated with SCZ (Adj. P < 0.05) (Figure 3A; **Table S1A**)
Genes (17): ATP1A2, BRI3BP, CBX5, FZD3, GLG1, LAMP2, LONP2, NDUFS1, PNMA2, PPM1K, RRAGD, SAMD8, SOD2, SPCS3, TMED4, ZNF655, ZYG11B

Column: NIHMS1534157-supplement-Table_S1.xlsx-Table_S1f-Unnamed_1
Caption: sites in the DLPFC significantly associated with SCZ (Adj. P < 0.05) (Figure 3A; **Table S1A**)
Genes (15): ACSL6, ANKRD10, CLASP2, CWF19L1, DNM1, EIF2AK2, GATC, GRIA2, GRIK2, HP1BP3, HYCC2, KCNIP4, LYRM7, PPIA, PSMB2
